Paper: PMC5216951
Source: Rummagene, which extracts columns of genes from supplementary tables. Genes are given as human symbols even where the study used another organism, and not in the table's order.

Column: oncotarget-07-47418.nxml--Genes
Caption: To further investigate whether mRNA expression of the 12 most frequently overexpressed genes (PGF, PDL1/CD27**4**)  Relationship between most overexpressed genes mRNA levels and disease-free interval (DFI) in the 96 HNSCCWhole population (%)PGFNo overexpressionOverexpressionPDL1CDK6METEGFRVEGFAIGF1RRETCDK4KITLGNormal expressionPDGFRBNo overexpression < 3Overexpression > 3PIK3CACCND1No over expression < 3
Genes (42): ABL1, AKT1, CCND1, CD274, CDK4, CDK6, CSF1R, DDR2, DLL4, EGFR, ERBB2, ERBB3, ERBB4, FGFR1, FGFR2, FGFR3, FLT1, FLT4, HGF, IGF1R, IGF2, JAK2, KDR, KIT, KITLG, MDM2, MET, MKI67, NOTCH1, NOTCH2, NOTCH4, PDGFRA, PDGFRB, PGF, PIK3CA, RET, SMO, SRC, STAT3, TEK, VEGFA, VEGFB

Column: oncotarget-07-47418.nxml--Unnamed_0
Genes (7): CD274, CDK6, EGFR, MET, MKI67, PGF, VEGFA

Column: oncotarget-07-47418.nxml--Gene_mRNA_expression
Genes (13): CCND1, CD274, CDK4, CDK6, EGFR, IGF1R, KITLG, MET, PDGFRB, PGF, PIK3CA, RET, VEGFA
